Paper: PMC10242319
Gene lists read by software from the paper's tables and supplementary files (Rummagene). Names were converted to human gene symbols, whatever the organism studied; row order is not kept.

Column: CAM4-12-11971-s001.docx-0-gene
Caption: expressed and related to prognosis (LINC02544, C6orf99, MAFG‐DT, PCAT19, AL096828.3, LINC01235, AC009005.1, AC009686.2, CEBPA‐DT, HOXC‐A**S1**)  Supporting information S1. Supplementary material  Click here for additional data file
Genes (85): ADAMTS18, ADAMTSL3, ADRB1, ALDH1A1, ARHGEF15, ARL4A, ART4, AVPR2, C1orf115, C2CD4B, CA4, CCL21, CD34, CDH5, CEACAM16, CETP, CLDN5, CLEC1A, CLEC4M, CRTAC1, CYP1A1, ECSCR, EDNRB, EMCN, F8, FABP4, FLT4, GCOM1, GIMAP5, GIMAP7, GIMAP8, GIPC2, GNAT3, GPIHBP1, HSD17B2, HSPA12B, ITGA9, ITM2A, KALRN, KANK3, KCNF1, KCNIP1, KLHL4, LAMP3, LONRF3, LRRC70, LYVE1, MMRN1, MRC1, MYCN, MYLK2, PDE2A, PDK4, PKHD1L1, PLSCR4, PODXL2, PPP1R16B, PPP1R27, PROX1, RASIP1, RASL10A, REEP1, RELN, RHOU, SELE, SEMA3G, SEMA6A, SH3BGRL2, SHANK3, SHE, SLC30A3, SLC5A4, STAB2, SULT1C4, SYNM, TAL1, TBX1, TDRD10, TFF3, TIE1, TRPC6, TSPAN11, USHBP1, VAV3, VWF
